Paper: PMC5178363
Gene lists read by software from the paper's tables and supplementary files (Rummagene). Names were converted to human gene symbols, whatever the organism studied; row order is not kept.

Column: JIR2016-8528270.nxml--Analyte
Caption: in the high VEGF group than the low VEGF group (26 out of 48) (**Table 9**)  Lipids (mmol/L) and cytokine (pg/mL) analysis based on high (>93 pg/mL) or low (<93 pg/mL) serum VEGF levelHDCLTotal cholesterolTriglyceridesIL-1bIL-1RaIL-2IL-2RaIL-3IL-4IL-5IL-6IL-7IL-8IL-9IL-10IL-12(p40)IL-12(p70)IL-13IL-15IL-17IL-18CCL2CCL5CCL11CCL27CXCL9CXCL10G-CSFG-MCSFHGFIFN-γM-CSFMIFPDGF-bSCGFTRAILVEGF
Genes (25): CCL11, CCL2, CCL27, CCL5, CLEC11A, CXCL10, CXCL9, HECA, HGF, IL10, IL13, IL15, IL17A, IL18, IL2, IL3, IL4, IL5, IL6, IL6R, IL7, IL9, MIF, TNFSF10, VEGFA
